Paper: PMC11384480
Gene lists read by software from the paper's tables and supplementary files (Rummagene). Names were converted to human gene symbols, whatever the organism studied; row order is not kept.

Column: tlcr-13-08-1780.nxml-Table_1-Gene; tlcr-13-08-1780-supplementary.pdf-2-Gene; tlcr-13-08-1780-supplementary.pdf-4-EnsemblID; tlcr-13-08-1780-supplementary.pdf-4-Symbol
Genes (7): IL18R1, FSTL1, ENG, VSIR, ICOSLG, CD33, TIMP2
